Paper: PMC12046023
Gene lists read by software from the paper's tables and supplementary files (Rummagene). Names were converted to human gene symbols, whatever the organism studied; row order is not kept.

Column: 12276_2025_1439_MOESM1_ESM.pdf-1-Gene
Genes (16): ACAN, BGLAP, CD44, COL1A1, COL2A1, GAPDH, IGF2, LPL, MSX1, NANOG, NCAM1, NT5E, PAX6, PLIN1, SOX17, SOX9

Column: 12276_2025_1439_MOESM1_ESM.pdf-4-Unnamed_0; 12276_2025_1439_MOESM1_ESM.pdf-4-Gene
Genes (25): AURKA, BIRC5, BUB1, CDC20, CDC25C, CDCA8, CDK1, CENPA, CENPF, CEP55, DLGAP5, KIF11, KIF2C, KIF4A, MELK, NDC80, NEK2, PLK1, PRC1, SPC25, TOP2A, TTK, UBE2C, ZWILCH, ZWINT
